Paper: PMC13489951 (part 8 of 9)
Source: Rummagene, which extracts columns of genes from supplementary tables. Genes are given as human symbols even where the study used another organism, and not in the table's order.

Column: 41586_2026_10703_MOESM3_ESM.xlsx-ST9-Unnamed_81
Genes (1839): A4GALT, ABCA1, ABCA12, ABCB11, ABCB5, ABCC4, ABCC6, ABCE1, ABCG2, ABHD17C, ABHD2, ABHD5, ABI2, ABL1, ABLIM1, ABRAXAS1, ABTB1, ABTB2, ACCSL, ACIN1, ACKR1, ACKR2, ACSM4, ACSS1, ACTN4, ACVR1, ADAD1, ADAM19, ADAM9, ADAMTS20, ADAMTS3, ADARB1, ADCK1, ADCY1, ADCY10, ADCY7, ADD1, ADD2, ADGRB2, ADGRG6, ADHFE1, ADIPOR1, ADRA1D, ADRA2A, ADRM1, ADSL, ADTRP, AFF1, AFG3L2, AGAP1, AGAP5, AGO1, AGO2, AGPAT3, AGPAT4, AHR, AIDA, AIG1, AK2, AK7, AKAP19, AKR1C1, AKR1E2, AKT1S1, AKTIP, ALCAM, ALDH1A1, ALDH4A1, ALG10B, ALKAL2, ALKBH1, ALPP, ALS2, AMBRA1, AMOTL1, AMPD2, AMPD3, ANGPTL3, ANK1, ANKRD12, ANKRD22, ANKRD27, ANKRD28, ANKRD33B, ANKRD45, ANKRD55, ANKRD61, ANKRD9, ANKS1A, ANKS4B, ANO5, ANXA1, ANXA3, AOPEP, AP2A2, AP4S1, APBA2, APBB1IP, APLNR, APLP2, APOBEC4, APOL5, APTX, AQP1, AQP10, AREG, ARFGEF1, ARG2, ARHGAP15, ARHGAP17, ARHGAP18, ARHGAP22, ARHGAP24, ARHGAP42, ARHGEF12, ARK2N, ARL5B, ARMC3, ARMC8, ARMC9, ARRDC4, ART4, ARV1, ASAH1, ASAH2, ASAP1, ASB1, ASB16, ASIC1, ASIC4, ATF7IP2, ATG14, ATG16L1, ATL2, ATOH7, ATP11A, ATP11B, ATP1B1, ATP5MJ, ATP6V0A2, ATP6V1H, ATP8A1, ATP8B1, ATP8B2, ATPSCKMT, ATXN1, ATXN2, ATXN3, ATXN7L3B, AUTS2, AVPI1, AVPR1A, B3GNT2, B3GNT6, B3GNT7, BACE2, BACH1, BACH2, BAG3, BAHD1, BAIAP2L2, BARHL2, BBS7, BBS9, BCAR3, BCHE, BCKDHB, BCL2L11, BCL7B, BCLAF1, BFAR, BFSP2, BIRC2, BLOC1S4, BLVRA, BMERB1, BMP2K, BMP6, BNC2, BNIP3, BNIP5, BOD1, BOLA3, BPGM, BPNT2, BRAF, BRD4, BRD7, BRME1, BTAF1, BUD13, C10orf90, C11orf58, C16orf95, C1D, C1QTNF4, C1orf105, C1orf116, C20orf203, C21orf58, C2CD4A, C2orf66, C3orf70, C5AR2, C6orf120, C6orf163, C6orf52, C7orf33, C8B, CA1, CA10, CA13, CABIN1, CACNB4, CACNG3, CALD1, CALM3, CALML5, CAMKK2, CAMTA1, CAP1, CAPN13, CAPN2, CAPRIN2, CAPZA2, CARTPT, CASP10, CASP9, CASQ2, CAST, CAVIN2, CBFA2T3, CBLB, CCDC178, CCDC18, CCDC196, CCDC32, CCDC34, CCDC74B, CCDC81, CCDC85A, CCDC85C, CCKBR, CCL18, CCL25, CCN1, CCNG2, CCR4, CCSER2, CCT6B, CD226, CD2AP, CD34, CD36, CD47, CD58, CD59, CD6, CD82, CD83, CDC14A, CDC40, CDC42BPA, CDC42SE2, CDC5L, CDCA7L, CDCP2, CDH18, CDH22, CDH7, CDIN1, CDK15, CDK5RAP1, CDK8, CDKAL1, CDKL1, CDKN2AIP, CDON, CDPF1, CDRT15, CDYL, CEACAM16, CEBPD, CELF2, CELSR1, CEMIP2, CENPC, CENPN, CEP162, CEP350, CEP95, CETP, CFAP144, CFAP161, CFAP20DC, CHAC2, CHAMP1, CHD1L, CHD9, CHMP4B, CHODL, CHRM5, CHST11, CHST3, CHST6, CILK1, CKAP5, CLCN3, CLCN6, CLCNKB, CLDN10, CLDN22, CLEC16A, CLEC2D, CLNK, CLTC, CLUL1, CMAS, CMBL, CMIP, CMTM2, CNGA3, CNKSR3, CNNM3, CNOT10, CNTF, CNTLN, CNTN5, CNTN6, CNTNAP5, COA1, COBL, COL23A1, COL6A6, COL9A1, COLEC12, COLGALT2, COMMD9, COMP, COPS5, COQ2, CORO2B, COX7B2, COXFA4L3, CPEB4, CPN1, CPNE3, CPNE8, CPNE9, CPOX, CPQ, CPSF6, CPXM1, CR1, CR1L, CRACD, CRB1, CREB1, CREBBP, CRIM1, CRISP3, CRLS1, CRY2, CRYBA4, CSE1L, CSF1, CSF1R, CSPP1, CSTF2T, CTNNBL1, CTPS1, CTSL, CTSO, CTSV, CUL1, CUL2, CUL3, CXADR, CXCR4, CYB561, CYB5R3, CYP2J2, CYP4F12, CYP8B1, CYSLTR2, DAB2IP, DACT2, DAG1, DAOA, DAP, DAPK1, DAPP1, DCAF12, DCAF4L2, DCAF5, DCAKD, DCBLD2, DCLRE1B, DCP1A, DCTN2, DCUN1D1, DDX11, DDX18, DDX56, DDX60, DEGS1, DEGS2, DENND4C, DEPTOR, DGKB, DGKD, DGKG, DGKI, DHFR2, DHODH, DHRS12, DHRS13, DHTKD1, DHX35, DHX9, DIDO1, DIP2A, DIP2B, DLC1, DLST, DLX1, DLX2, DMAC1, DMRTA2, DNAAF10, DNAAF9, DNAH10, DNAH8, DNAH9, DNAI4, DNAJC12, DNAJC16, DNAJC6, DNALI1, DNMT3A, DOCK2, DOCK6, DOCK7, DOCK8, DOCK9, DOK6, DORIP1, DPF1, DPF3, DRD5, DSC3, DTNBP1, DUSP10, DUSP6, DYNC1H1, DYNC2H1, DYNC2LI1, DYRK1A, DYRK3, EBLN2, ECRG4, ECSIT, EDAR, EEA1, EED, EEF1A1, EFHB, EGLN3, EGR1, EGR2, EIF2AK1, EIF2S2, EIF4E, EIF4EBP1, ELAPOR1, ELAVL3, ELMO1, ELOF1, EMC3, EMID1, EMILIN2, EMILIN3, ENAH, ENDOD1, ENKUR, ENOSF1, ENPP2, ENTHD1, EP400, EPAS1, EPB41L2, EPC2, EPGN, EPHA2, EPHA3, EPHA4, EPHB6, EPN1, EPOR, EPPK1, EPS15, EPS15L1, EPS8L3, EREG, ERGIC3, ERI2, ERMAP, ERMN, ESD, ESYT3, ETNK1, ETNPPL, EVA1C, EVI5L, EXOC3L4, EXOC6B, EXOSC9, EXPH5, EXTL3, EYS, EZH2, EZR, F11R, F2RL3, F3, FABP3, FADS2, FAF1, FAM162B, FAM178B, FAM180A, FAM184A, FAM187B, FAM20B, FAM219A, FAM222A, FAM241A, FAM24A, FAM43B, FAM53A, FAM76B, FAM89A, FAR1, FARS2, FAXDC2, FBF1, FBH1, FBLN2, FBN1, FBXL4, FBXO32, FBXO7, FBXO9, FBXW11, FECH, FEM1C, FEZ2, FGB, FGD6, FGF12, FGF2, FGF3, FGF5, FH, FHDC1, FHIT, FHL2, FKBPL, FKRP, FLCN, FLT1, FLT3, FLVCR1, FMNL3, FOSL2, FOXI1, FOXN2, FOXO3, FOXP1, FPR3, FREM1, FRMD3, FRRS1, FRYL, FRZB, FSCB, FSD1L, FSIP1, FSIP2, FTMT, FURIN, FUS, FYB1, FYCO1, FZD6, G6PC2, GAB2, GABRG1, GAL, GALC, GALNT17, GALNT2, GALNT7, GAPVD1, GAS7, GATA5, GATA6, GATB, GBA1, GBA3, GBP4, GBX2, GCH1, GCLC, GCNT2, GDF10, GDPD5, GFI1, GHSR, GINS2, GLRA3, GLRX3, GMCL1, GMPR, GMPS, GNA12, GNAL, GNB1, GNG2, GOLGA1, GOLGA4, GOLGA6L7, GOSR2, GOT2, GP6, GP9, GPATCH2, GPATCH8, GPC5, GPCPD1, GPD1L, GPD2, GPR141, GPR171, GPR37L1, GPRIN3, GPX1, GRAMD2B, GREB1L, GRHL1, GRIN3A, GRTP1, GSE1, GSK3B, GSN, GSR, GSTA3, GSTK1, GTPBP3, GUCA1B, GYPB, GYPC, GYPE, H2AZ2, HACD4, HACE1, HADH, HBE1, HBS1L, HDHD3, HEATR3, HEBP1, HECW2, HELZ, HEMK2, HEPHL1, HGF, HHIPL2, HIBCH, HINT3, HIRA, HK1, HK2, HLCS, HMCN1, HMGCL, HMGN1, HNRNPA3, HNRNPD, HNRNPLL, HPCAL1, HPCAL4, HPS1, HS2ST1, HS3ST3A1, HS3ST4, HS3ST5, HS6ST1, HSBP1L1, HSD17B12, HSD17B14, HSPA13, HSPG2, HTR1A, HTR1B, HTR1E, HTR4, HTRA4, HUNK, HYI, IBSP, IBTK, ICA1, ICAM2, ICAM5, IDNK, IDO2, IFFO2, IFIT1B, IFITM3, IFT56, IFT57, IGFBP5, IGSF10, IGSF23, IKZF1, IL15, IL18BP, IL1R1, IL1RAP, IL1RN, IL21, IL33R, IL7, IMPDH2, IMPG2, INF2, INHA, INHBC, INMT, INPP1, INPP5A, INPP5B, INPP5D, INSIG2, INTS12, INTS2, IPCEF1, IPMK, IQCK, IQSEC1, IRAK1BP1, IRF4, IRF6, IRX1, ISCA1, ITGA2B, ITGA9, ITGB1, ITGB1BP1, ITGB4, ITGBL1, ITLN2, ITPKA, IVNS1ABP, IYD, JADE1, JAK1, JARID2, JCHAIN, JOSD1, KANK1, KANK2, KATNBL1, KAZN, KBTBD8, KCNE3, KCNE4, KCNH2, KCNIP1, KCNJ1, KCNJ18, KCNJ5, KCNJ6, KCNJ8, KCNK10, KCNK5, KCNN3, KCNN4, KCNQ1, KCNQ4, KCNQ5, KCNS2, KCNU1, KCTD1, KCTD13, KCTD7, KCTD8, KDM4B, KDM4C, KEL, KHDRBS2, KIAA0040, KIAA0408, KIAA0513, KIAA0825, KIAA1217, KIAA1328, KIAA2012, KIDINS220, KIF26A, KIF26B, KIF5B, KIF9, KIFAP3, KIT, KIZ, KLF2, KLF6, KLF7, KLF9, KLHDC4, KLHL23, KLHL29, KLHL42, KMO, KPNA1, KPNA6, KRCC1, KRTAP10-6, KRTAP19-8, KRTAP5-8, KRTCAP3, LAMB3, LAMTOR3, LAPTM4A, LAPTM4B, LARGE2, LARP4B, LAT2, LATS1, LBH, LCA5, LCAT, LCLAT1, LDB1, LDHD, LDLR, LDLRAD4, LEF1, LEPROT, LGALS12, LGALS7, LGALS8, LGALS9, LGMN, LHFPL6, LIF, LIMD1, LIMS1, LIPC, LMNB1, LMO2, LMTK2, LNX2, LOXL4, LPCAT3, LRBA, LRFN2, LRIG1, LRP11, LRP1B, LRR1, LRRC17, LRRC47, LRRC4C, LRRC7, LRRC70, LRRC8C, LRRC8D, LRRK1, LRRN1, LRRN3, LRRTM1, LTBP1, LUZP2, LXN, LY86, LYN, LYPD6, LYRM2, LYST, LYZL1, MAB21L1, MACF1, MACIR, MACROD2, MAD2L1BP, MAEA, MAN1A1, MAN2A2, MANBA, MAP1LC3C, MAP2, MAP2K3, MAP3K13, MAP3K5, MAP4K4, MAPK13, MAPK14, MAPKAPK5, MAPKBP1, MAPRE2, MAPRE3, MARCO, MARK3, MAST4, MATN2, MAVS, MBD4, MBL2, MBOAT1, MBOAT2, MCFD2, MDGA2, MDN1, ME1, MECOM, MED13, MED25, MED26, MED9, MEF2A, MEF2C, MEF2D, MERTK, MESP2, METTL22, MFF, MFHAS1, MFN1, MFN2, MFSD6, MGAM2, MGAT3, MGAT4A, MGAT4C, MGMT, MGST2, MGST3, MICAL3, MICU1, MIIP, MIMS2, MINDY3, MISO1, MITF, MLH1, MLXIP, MLYCD, MMD, MME, MMP1, MMS22L, MOAP1, MOB1B, MOGAT2, MORF4L1, MOV10L1, MRAP2, MRM1, MRO, MROH5, MRPL37, MRPS22, MRPS25, MRPS6, MRRF, MS4A2, MSANTD4, MSS51, MT1HL1, MTBP, MTFP1, MTFR2, MTMR10, MTREX, MTRR, MTSS1, MTTP, MTX2, MYB, MYH15, MYH9, MYL6, MYLK, MYNN, MYO16, MYO18A, MYO18B, MYO1A, MYO3B, MYO5B, MYOC, NABP1, NADK2, NAF1, NAPEPLD, NARS2, NBAS, NCAPG2, NCK1, NCK2, NCKAP1, NCOA4, NCOA7, NCOR2, NDST4, NDUFA11, NDUFA8, NDUFB9, NDUFV2, NEB, NECAB1, NEDD1, NEDD4L, NEIL3, NEK8, NELL2, NEU3, NEURL3, NEUROD6, NFAM1, NFASC, NFATC1, NFE2, NFIA, NFIB, NFKB1, NFX1, NFXL1, NGDN, NHEJ1, NIPAL2, NIPSNAP2, NIT2, NLK, NLRC5, NME6, NMNAT3, NNMT, NOCT, NOMO2, NOVA1, NOX3, NPC1L1, NPFFR1, NPL, NPPC, NPS, NPVF, NR1H2, NR2C1, NR2F1, NR2F2, NR3C2, NRG1, NRP1, NRP2, NRSN1, NRXN3, NSD2, NSFL1C, NSMCE2, NSMF, NT5E, NTAQ1, NTF3, NTN4, NTRK1, NUAK1, NUDT19, NUP153, NUP214, NUP42, NUS1, NXPE2, NXT1, OAZ2, OAZ3, OBI1, OCIAD1, ODAD2, ODF1, OGDH, OLFML2B, OOSP1, OPCML, OPRK1, OR10V1, OR1J1, OR2AT4, OR7A17, ORC4, OSBPL3, OSBPL6, OSBPL8, OSBPL9, OSGIN2, OST4, OTOL1, OTUD3, OTUD7A, OTULINL, OVOL3, OXCT2, P2RX4, P2RY1, P2RY2, P4HA3, PABPC1, PACRG, PACRGL, PACSIN2, PAFAH1B2, PANK3, PAPPA, PARD3B, PARP1, PARP12, PARVB, PCCB, PCDH8, PDCD10, PDCD1LG2, PDCD6IP, PDE1A, PDE1B, PDE1C, PDE4A, PDE7A, PDGFA, PDGFRL, PDHA2, PDHX, PDLIM1, PDLIM5, PDRG1, PDZD2, PDZD8, PDZRN4, PEBP4, PEMT, PEX7, PGAP4, PGBD2, PGBD5, PGK2, PGLYRP4, PGM2, PGRMC2, PHB1, PHF3, PHGDH, PHKB, PHLPP1, PIGM, PIGN, PIK3AP1, PIK3C2A, PIK3CB, PIK3R4, PISD, PITPNM2, PKHD1, PKHD1L1, PKIG, PKNOX2, PLA2G2A, PLAAT5, PLAGL1, PLAT, PLCB4, PLCG1, PLCL1, PLD1, PLEK, PLEKHA2, PLEKHG1, PLEKHG4, PLLP, PLOD2, PLPP7, PLSCR1, PLSCR2, PLTP, PLXNA1, PLXNA2, PLXNA4, PLXNC1, PODNL1, POLL, POLM, POMGNT2, POU5F1B, PP2D1, PPARA, PPCDC, PPDPFL, PPIB, PPM1H, PPM1K, PPP1R12B, PPP1R14A, PPP1R14C, PPP1R15A, PPP1R21, PPP2R1B, PPP3R2, PRCC, PRDM1, PRDM10, PRDM5, PRDM8, PREPL, PREX1, PRG2, PRG4, PRIMA1, PRKAA1, PRKAB1, PRKAG2, PRKAR2B, PRKCB, PRKCE, PRKCQ, PRMT2IP, PRMT3, PRNP, PROCR, PROKR1, PROS1, PROX1, PRPF19, PRSS23, PRTFDC1, PRUNE1, PRUNE2, PRXL2A, PSAT1, PSD3, PSEN2, PSKH2, PSMB9, PSMD5, PSME4, PSMG3, PSMG4, PSPH, PSTPIP2, PTDSS2, PTGIR, PTGR2, PTGS1, PTH2R, PTK2, PTK2B, PTPDC1, PTPN1, PTPN14, PTPN18, PTPRD, PTPRG, PTPRJ, PURG, PXDC1, PXK, PYCR2, PYY, QKI, QTMAN, QTRT1, R3HDM2, RAB27B, RAB30, RAB32, RAB33B, RAB3B, RAB3D, RAB3GAP1, RAB5IF, RAB6B, RAB8A, RABGEF1, RAD51AP2, RAD51B, RAI14, RALB, RAMP3, RANBP9, RAP1GAP, RAP2A, RAP2B, RAPGEF5, RARRES1, RASGRP1, RASL10B, RAVER1, RBBP5, RBM19, RBM22, RBM26, RBM38, RBM46, RBPJ, RBPMS2, RCC1, RCL1, RD3, RDH14, RDX, RELN, RERE, RETREG3, REXO1, REXO2, RFC2, RFC3, RFK, RFT1, RFTN1, RFX7, RFXAP, RGS10, RGS17, RGS18, RGS20, RHAG, RHBDD1, RHBDL2, RHBDL3, RHCE, RHOBTB3, RHOF, RIMS3, RIN2, RIN3, RINL, RIPK2, RIPOR1, RIPOR2, RIPOR3, RITA1, RMDN2, RNASE1, RNASE2, RNASE4, RNASET2, RNF121, RNF139, RNF217, RNF222, RNF32, RNF40, ROBO2, RORA, RPP25, RPS24, RPS6, RPS6KC1, RREB1, RSAD2, RSRC1, RTF2, RTN4, RUBCNL, RUFY4, RUMY3, RUNX1, RUNX1T1, RUNX2, RWDD3, RXRA, RYR3, S1PR3, SACK1D, SACM1L, SAMD12, SAMD15, SARDH, SAV1, SCAF8, SCGB1A1, SCGN, SCIN, SCRG1, SCRT1, SEC14L1, SEC24D, SELENOP, SEMA3C, SEMA3E, SEMA4B, SENP6, SEPHS1, SEPSECS, SERINC5, SERP2, SERPINE2, SERTAD2, SESN3, SESTD1, SETD4, SETMAR, SFMBT2, SFT2D1, SFTPB, SGCZ, SGMS1, SGPP1, SH2B2, SH3BGRL2, SH3GLB1, SHARPIN, SHB, SHF, SHISA4, SIGLEC12, SIGLEC16, SIK3, SIRAL2, SLA, SLAMF8, SLC10A4, SLC13A2, SLC13A3, SLC16A12, SLC16A14, SLC16A9, SLC17A2, SLC18A2, SLC1A3, SLC1A4, SLC22A2, SLC24A2, SLC25A24, SLC25A37, SLC25A52, SLC26A3, SLC26A5, SLC27A5, SLC28A3, SLC2A14, SLC30A8, SLC35F2, SLC37A1, SLC38A11, SLC38A6, SLC39A10, SLC39A11, SLC39A4, SLC39A5, SLC40A1, SLC44A2, SLC44A5, SLC45A4, SLC4A4, SLC66A1, SLC66A3, SLC6A1, SLC7A1, SLC9A1, SLC9A2, SLC9A9, SLMAP, SLX4IP, SMAD6, SMAD7, SMARCAD1, SMARCAL1, SMC6, SMIM1, SMIM12, SMIM13, SMIM5, SMLR1, SMOX, SMYD3, SNAI3, SNAP23, SNORC, SNTG1, SNX15, SNX16, SNX29, SNX3, SNX8, SNX9, SOCS1, SOCS6, SOX17, SOX7, SP100, SP3, SPAG6, SPAG9, SPC24, SPDEF, SPECC1, SPIN1, SPINK6, SPINT2, SPMIP2, SPOCK3, SPOPL, SPR, SPRY1, SPTA1, SPTBN1, SPTBN2, SRD5A3, SREBF2, SRSF11, SRSF4, SSBP3, SSH1, SSX2IP, ST3GAL1, ST6GAL1, ST6GALNAC5, ST8SIA5, STAB2, STAG1, STAP1, STARD13, STATH, STAU2, STIM2, STIMATE-MUSTN1, STK24, STOML3, STOX2, STPG4, STX18, STXBP1, STXBP5, SUDS3, SULT2A1, SUPT20H, SUV39H2, SV2A, SWSAP1, SYDE2, SYNJ2, SYNPO, SYT6, TAB2, TACR1, TADA1, TAF11, TAF3, TAF8, TAFA2, TAFA4, TAGAP, TAL1, TALDO1, TANK, TARBP1, TAS2R14, TAS2R41, TBC1D2, TBC1D20, TBC1D22A, TBC1D23, TBC1D5, TBC1D7, TBPL1, TCEA1, TCF4, TCF7L2, TDP1, TDRD15, TEC, TECR, TECRL, TENT5B, TENT5C, TESC, TET2, TEX2, TFAP4, TFDP2, TFIP11, TFR2, TGFB3, TGM1, THBS1, THEMIS2, THG1L, THRB, THUMPD2, TIAM1, TIGD6, TIMP3, TJP2, TLE1, TLL2, TM9SF3, TMC3, TMCC3, TMED1, TMEM100, TMEM108, TMEM131L, TMEM135, TMEM141, TMEM14B, TMEM14C, TMEM154, TMEM185B, TMEM192, TMEM236, TMEM244, TMEM63B, TMEM63C, TMEM68, TMEM72, TMEM86B, TMEM87B, TMPPE, TMPRSS11F, TNFAIP3, TNFSF8, TNIK, TNK2, TNNI3, TNR, TNRC6A, TNRC6B, TNS3, TOLLIP, TOM1L1, TONSL, TOP1, TOR1AIP1, TOR3A, TOX, TOX2, TP53BP2, TPM1, TPP2, TPRG1L, TRABD2B, TRAF3IP2, TRAF5, TRAK1, TRAK2, TRAM1L1, TRAM2, TRAPPC10, TRAPPC6B, TRAPPC9, TRDN, TRERF1, TRHR, TRIB1, TRIB2, TRIM24, TRIM29, TRIM33, TRIM55, TRIM58, TRIM63, TRIM67, TRIM8, TRMT9B, TRPC4, TRPC6, TSGA10, TSGA10IP, TSHZ2, TSKU, TSN, TSPAN12, TSPAN13, TSPAN18, TSPAN5, TTC33, TTC39A, TTC39B, TTC7B, TTLL11, TTLL12, TTLL9, TUBA1C, TUBA3D, TUBAL3, TUBB1, TUBG2, TULP2, TXK, TXNDC2, TXNDC5, TXNDC8, TYRP1, TYW3, TYW5, UBA3, UBAC1, UBAC2, UBASH3A, UBE2E1, UBE2E2, UBE2F, UBE2K, UBE2V1, UBE2V2, UBE3C, UBR1, UBR3, UBR5, UBXN6, UCK2, UCP3, UGGT1, UGT2A1, UGT2B15, UPP2, UQCC6, UQCR10, UQCRB, UQCRHL, URB2, UROD, USP14, USP15, USP32, USP44, USP48, USP6NL, UTP14C, UTP4, UTRN, VAMP4, VARS2, VASH1, VAV3, VCL, VKORC1L1, VNN1, VOPP1, VPREB1, VPS26B, VPS37B, VPS41, VPS50, VPS8, VRK2, VSNL1, VSTM5, VWA2, VWA5A, VWCE, VWDE, WASF2, WASHC3, WBP1L, WDR1, WFIKKN1, WIPF3, WNK1, WNT11, WSCD2, WWOX, XPNPEP1, XXYLT1, XYLT1, YBX1, YIPF2, YJU2B, YPEL2, YWHAQ, ZAR1L, ZBTB10, ZBTB16, ZBTB44, ZBTB49, ZC3H15, ZC3H18, ZCCHC2, ZDHHC14, ZDHHC2, ZDHHC20, ZDHHC3, ZDHHC6, ZDHHC7, ZFAND3, ZFP36L2, ZFPM2, ZFYVE21, ZFYVE27, ZHX2, ZMAT4, ZMYND8, ZNF217, ZNF23, ZNF273, ZNF33B, ZNF341, ZNF347, ZNF385D, ZNF407, ZNF423, ZNF429, ZNF440, ZNF462, ZNF474, ZNF492, ZNF496, ZNF507, ZNF518B, ZNF562, ZNF563, ZNF596, ZNF622, ZNF641, ZNF646, ZNF703, ZNF706, ZNF717, ZNF804A, ZNRF1, ZP1, ZPBP, ZSCAN21, ZSCAN4, ZSCAN5A, ZSWIM2

Column: 41586_2026_10703_MOESM3_ESM.xlsx-ST9-Unnamed_87
Genes (1700): A2M, AARSD1, ABCA13, ABCA4, ABCC1, ABCC3, ABCC4, ABCC6, ABCD3, ABCG1, ABCG2, ABHD12B, ABI1, ABL2, ABLIM1, ABR, ABRA, ABTB3, ACADS, ACAN, ACKR5, ACMSD, ACOX3, ACP3, ACP6, ACP7, ACSL1, ACSM3, ACSS1, ACTL7B, ACTR3C, ACTR6, ACVR2A, ACY3, ACYP2, ADAD2, ADAM23, ADAM29, ADAMDEC1, ADAMTS12, ADAP1, ADARB1, ADAT3, ADCK2, ADCY3, ADGRA2, ADGRG1, ADGRG7, ADGRL1, ADGRL4, ADH1C, ADIPOQ, ADORA3, ADRA2A, ADRB1, AEBP1, AFAP1L1, AFAP1L2, AGAP2, AGO2, AGPAT3, AGTPBP1, AGTR1, AHCYL2, AHSP, AIDA, AK1, AK5, AKAIN1, AKAP13, AKR1B10, AKR1B15, AKR1C3, ALAS1, ALDH1A1, ALDH1A2, ALDOC, ALG2, ALKAL2, ALOX5AP, ALX1, AMN, AMPD3, AMZ1, ANAPC7, ANG, ANGPT1, ANGPTL2, ANKDD1A, ANKEF1, ANKH, ANKRD33B, ANKRD46, ANO2, ANP32B, ANPEP, ANTXR2, ANXA2, AP1B1, AP2A2, AP3M2, APBB1IP, APOA1, APOL3, APOL5, APPL2, AQP9, ARAP2, ARF3, ARFGEF1, ARHGAP15, ARHGAP20, ARHGAP21, ARHGAP24, ARHGAP25, ARHGAP39, ARHGAP5, ARHGAP8, ARHGAP9, ARHGEF2, ARHGEF3, ARID1A, ARID4B, ARK2C, ARL14EP, ARL4C, ARL5C, ARNT, ARPC5, ARPIN-AP3S2, ARRB1, ASCC1, ASCL4, ASIC3, ASS1, ASXL2, ATAD2B, ATF3, ATF7IP2, ATG2B, ATOH1, ATP10A, ATP12A, ATP1B1, ATP5PF, ATP5PO, ATP6V1A, ATP8A1, ATP8B2, ATXN1, ATXN7L1, ATXN7L3B, AUP1, AVEN, AVL9, AXIN1, AZU1, B3GNT3, B3GNT5, B4GALT6, B4GAT1, BACH2, BAG3, BARD1, BARX2, BASP1, BCAS1, BCAS4, BCHE, BCL2, BCL2A1, BCL6, BCR, BDKRB1, BEND4, BHLHE23, BICD1, BICDL1, BICRAL, BLZF1, BMF, BMP2, BMP2K, BMP4, BMP5, BMP6, BNC2, BNIP3L, BRD1, BRI3, BTF3, BTG1, BUB1, BZW1, C11orf58, C11orf87, C12orf75, C16orf78, C20orf203, C2orf76, C5orf63, C6orf136, C6orf141, C6orf89, C8orf34, C9orf72, CABCOCO1, CABLES1, CABP1, CABP7, CACNA2D1, CACNB2, CACNG3, CALCRL, CALD1, CALM1, CAMK2B, CAPG, CAPRIN1, CAPSL, CAPZA3, CASP8, CATSPERB, CAVIN1, CAVIN4, CBLB, CBR4, CBX7, CC2D1B, CCDC138, CCDC152, CCDC171, CCDC18, CCDC3, CCDC42, CCDC70, CCDC80, CCDC88C, CCDC92, CCDC9B, CCKAR, CCL8, CCM2, CCN5, CCNB1IP1, CCND3, CCNT2, CCNY, CCR7, CCR8, CCR9, CCSER1, CCSER2, CCZ1B, CD2, CD200, CD28, CD2AP, CD34, CD53, CD82, CD84, CDA, CDC123, CDC14A, CDC42EP3, CDC5L, CDH17, CDH18, CDH2, CDH5, CDK13, CDK14, CDKAL1, CDKN2AIP, CDKN2B, CDKN3, CDPF1, CEACAM21, CEBPD, CEBPG, CELF2, CEMIP2, CEP152, CEP192, CEP68, CEP85L, CERS6, CFAP20DC, CFAP54, CFAP90, CHCHD2, CHCHD5, CHD9, CHI3L1, CHIC2, CHODL, CHRD, CHRM3, CHRNA5, CHST11, CHST15, CIMIP6, CIP2A, CITED4, CLCN1, CLDN14, CLDN5, CLIP4, CLMN, CLNK, CLSTN2, CMTM2, CMTM6, CNBD1, CNDP2, CNIH3, CNKSR3, CNMD, CNOT6, CNST, CNTNAP5, COA1, COBL, COG1, COL14A1, COL24A1, COL25A1, COL2A1, COL5A1, COP1, COQ10B, COQ2, CORO1C, CORO2A, CPA1, CPA5, CPLX2, CPNE3, CPT1A, CPXM1, CRBN, CRCT1, CREB3, CREBBP, CRELD2, CRHBP, CRIM1, CRISPLD2, CRP, CRTAP, CRYGC, CRYGN, CRYGS, CSF1R, CSF3R, CSMD3, CSRNP3, CSRP2, CST7, CTCFL, CTDSPL, CTH, CTHRC1, CTIF, CTNNA1, CTSC, CTSD, CTTN, CUL2, CUL3, CUL4A, CUX1, CWC22, CXCL2, CXCL6, CYB561, CYP2D6, CYP2F1, CYP4F8, CYRIA, CYRIB, CYSTM1, DACT3, DAD1, DAOA, DAP, DAPK1, DCAF4L2, DCK, DCUN1D2, DDIT4, DDX10, DDX60, DDX60L, DEDD2, DEFB131A, DENND1A, DENND2B, DENND3, DENND5A, DEPDC1B, DEPTOR, DGKD, DGKG, DHRS12, DHRS4, DHX15, DLC1, DLEC1, DLGAP2, DLK1, DMAC1, DMBX1, DNAAF11, DNAAF9, DNAH11, DNAH14, DNAH17, DNAJA1, DNAJB4, DNAJB6, DNAJC1, DNAJC10, DNAJC5B, DNMT3A, DNMT3B, DOCK5, DOCK8, DOCK9, DOK3, DPF1, DPF3, DPH5, DRC7, DRC8, DSC1, DSTN, DTHD1, DTNBP1, DTWD1, DUSP10, DUSP2, DUSP29, DUSP4, DUSP5, DUSP6, DYNLT5, DYRK1A, E2F3, E2F5, EBF1, EDC3, EDEM3, EDIL3, EEF1AKMT1, EEF1D, EFCC1, EFNB2, EGFL7, EGFLAM, EGLN3, EID3, EIF4E3, ELAVL4, ELF2, ELK3, ELN, ELOVL5, ELP3, EMCN, EMID1, EMILIN2, EML4, EMP2, EN1, ENKUR, ENPEP, EPB41L1, EPHA4, EPHA7, EPHB4, EPPK1, EPRS1, EPS15L1, EQTN, ERG, ERGIC1, ERI2, ERI3, ESR2, ETS1, ETV5, EVL, EXD1, EXD2, EXOG, EZH2, F13A1, F2R, FADS6, FAM107B, FAM124B, FAM13A, FAM151A, FAM163A, FAM170A, FAM180A, FAM181B, FAM184B, FAM187B, FAM194C, FAM204A, FAM20C, FAM50B, FAM76B, FAN1, FAR2, FASLG, FBN1, FBN2, FBRSL1, FBXO15, FCGR3A, FCN1, FER1L6, FEZ2, FGD6, FGF1, FGF20, FGF7, FGFR1OP2, FGFR3, FGL2, FHIP2A, FHL3, FILIP1L, FKBP9, FLI1, FLNC, FLT1, FNDC1, FNTB, FOXB1, FOXD1, FOXI2, FOXJ3, FOXN2, FOXN3, FOXP1, FRMD3, FRMD4B, FRMPD2, FSIP1, FURIN, FXN, FZD6, GAB2, GABBR2, GABPA, GABRR1, GALK2, GALNT2, GALNTL5, GARIN1B, GATA3, GBA3, GBE1, GBP4, GCK, GCLC, GCNT1, GCSAML, GDF10, GDF11, GDF2, GFOD1, GFRA4, GIN1, GINS1, GJA1, GJA10, GK3, GLE1, GLIPR1, GLT8D1, GLUL, GLYAT, GLYATL2, GMDS, GNA14, GNB4, GNG4, GNS, GOLGA6A, GOLGA8B, GOLPH3, GOLT1A, GOSR2, GP1BA, GPD1L, GPHN, GPIHBP1, GPM6A, GPNMB, GPR12, GPR135, GPR141, GPR18, GPR52, GPR68, GPR75, GPR88, GPRC5C, GPRIN3, GPX3, GRAMD1A, GRAMD4, GRHPR, GRIA1, GRID1, GRK3, GRXCR1, GSE1, GSTA4, GTF2A1, GTF2E2, GTF2H5, GTF2I, GTF2IRD1, GTF3C6, GUCY1A1, GUCY1B1, GUCY2D, GYPC, GYPE, GZMB, H1-3, H3-5, HABP2, HACD1, HACE1, HAL, HAND1, HCAR2, HCN3, HCRTR2, HDAC7, HDHD3, HECTD1, HECW2, HELB, HELZ2, HEMGN, HHAT, HHEX, HIBADH, HIF1A, HIPK2, HIVEP2, HIVEP3, HJV, HLX, HMCN1, HMG20A, HOPX, HPCAL1, HPGD, HPGDS, HRH2, HS3ST1, HSCB, HSD11B2, HSD17B3, HSD17B4, HSDL1, HSF2, HSPA13, HVCN1, HYKK, ICAM3, ICOSLG, ID4, IDNK, IFI44, IFNK, IFNL4, IFT52, IGF1, IGFBP5, IGSF6, IGSF9, IL15, IL15RA, IL17A, IL17RA, IL17RE, IL1RAP, IL2RA, IL7, IMPDH1, INAFM2, INHBB, INHBE, INO80B, INPP4B, INPP5A, INSIG2, INSYN2A, INSYN2B, INTS13, IPO5, IRF2BPL, IRF4, IRF5, IRF8, IRX1, ISM2, ITGA2, ITGA9, ITGB1, ITGB6, ITGBL1, ITIH1, ITM2B, ITPKB, ITPR1, ITPRIPL1, IWS1, JAKMIP1, JAM3, JARID2, JCAD, JDP2, JHY, JUP, KAT5, KATNAL1, KBTBD8, KCNH2, KCNH8, KCNN3, KCNQ2, KCNS2, KCNS3, KCNV2, KCP, KCTD12, KDM4C, KHNYN, KIAA0930, KIAA1217, KIF26B, KIF2A, KIF3C, KIF5B, KIF7, KLF14, KLF2, KLF4, KLHL29, KLHL36, KLHL42, KLRG1, KNSTRN, KRAS, KRT13, KRTAP12-1, KSR1, LACTB2, LAIR1, LAMA3, LAMB1, LAMC3, LARP1B, LARS2, LASP1, LATS2, LCK, LCOR, LDLRAD4, LGMN, LGR6, LHX1, LHX6, LIAT1, LIF, LIG4, LIMS1, LIN9, LMAN2L, LMBRD1, LMO4, LMO7, LPIN1, LPP, LRBA, LRCOL1, LRGUK, LRMDA, LRP12, LRP1B, LRP5, LRRC1, LRRC17, LRRC30, LRRC70, LRRC74A, LRRFIP1, LRRFIP2, LRRN1, LRRN2, LSM14B, LSM3, LSM7, LTA4H, LTBP1, LTC4S, LUZP2, LXN, LY86, LY96, LYN, LYST, LYZL2, MAB21L2, MACO1, MAEA, MAFB, MAG, MAL2, MALL, MAML3, MAN1B1, MAN1C1, MAP3K14, MAP3K20, MAP3K7, MAP4K3, MAP4K4, MAP7, MAP9, MAPK13, MAPKAP1, MAPRE3, MAST4, MATCAP2, MAX, MBOAT1, MBOAT4, MCFD2, MCIDAS, MCRS1, MCTP1, MDH2, MDN1, MECOM, MED10, MED12L, MED13L, MEF2C, MEGF6, MEI4, MERTK, MEX3C, MFSD2A, MGAT4A, MGMT, MGST2, MICAL1, MICAL2, MICU3, MKI67, MLH1, MLKL, MLLT3, MMP17, MMP19, MMP7, MMRN1, MN1, MON2, MOXD1, MPHOSPH8, MPO, MREG, MRPL33, MRPL36, MRPL53, MRPS6, MRPS9, MRS2, MSH2, MSL1, MSR1, MSRB1, MSRB3, MTG1, MTHFS, MTMR10, MXD4, MXI1, MYCN, MYCT1, MYH14, MYL10, MYLK4, MYO10, MYO1G, NAA30, NAALADL2, NAB1, NADK, NAMPT, NAT1, NBAS, NCAM1, NCEH1, NCF2, NCK2, NCOR2, NDST3, NDST4, NDUFAF5, NDUFAF6, NDUFB9, NDUFS4, NECTIN3, NEDD9, NEMP2, NFASC, NFATC2, NFATC4, NFE2L3, NFKB1, NFKBIA, NGEF, NINJ2, NKAIN2, NKIRAS2, NLN, NME9, NOA1, NOBOX, NOP53, NOS2, NOX3, NPAS3, NPC1L1, NPFFR1, NPR3, NR1D2, NR1H3, NR4A3, NR5A2, NRDC, NRF1, NRIP1, NRL, NRTN, NRXN1, NRXN3, NSUN6, NT5DC3, NT5E, NUP160, NUP205, NYNRIN, OCIAD2, OGFRL1, OLIG2, OPA1, OPRK1, OR2W3, OR4D9, OR4E2, OR6S1, OSBPL5, OSBPL8, OTOS, OTUB2, OXGR1, OXR1, P2RY14, PACS2, PACSIN1, PAG1, PALD1, PALLD, PALM2AKAP2, PAPOLA, PAQR8, PARP1, PARP11, PARVG, PBXIP1, PCBD1, PCDH10, PCDH8, PCED1A, PCMTD1, PCNT, PDCD5, PDCD6IP, PDCL, PDE3A, PDE4B, PDE6A, PDE7A, PDE9A, PDGFRB, PDK1, PDLIM4, PDP1, PDYN, PDZD2, PDZD8, PELI2, PELO, PET117, PFDN1, PFKFB3, PFKP, PGAP1, PGM2, PGPEP1L, PGRMC2, PHACTR1, PHB1, PHF3, PHLPP1, PHOX2A, PHYHIPL, PHYKPL, PI4KA, PICALM, PIK3C2B, PIK3C3, PIK3CB, PIK3CG, PIK3R5, PILRA, PIM1, PIP4K2A, PITPNC1, PKD2, PKIA, PKN2, PLA2R1, PLAAT2, PLAC9, PLCB1, PLCB4, PLCH1, PLEKHO1, PLPP4, PLSCR2, PLXNA4, PLXNC1, PMAIP1, PML, PNPLA3, PODXL, POGLUT2, POGZ, POLR2D, POM121, POM121C, POMC, POU1F1, POU2AF2, PPAN-P2RY11, PPARG, PPDPFL, PPEF2, PPIF, PPM1A, PPM1B, PPM1H, PPP1CB, PPP1R12A, PPP1R16B, PPP1R1B, PPP1R27, PPP1R2B, PPP1R37, PPP2CA, PPP6R2, PPP6R3, PRDM1, PRDM11, PRDM14, PRDM15, PREX1, PREX2, PRG2, PRKAA1, PRKAB1, PRKAG2, PRKAR2B, PRKCB, PRKCH, PRKCQ, PRKCZ, PRKD2, PRLHR, PRMT2IP, PRMT7, PRNP, PROC, PROM1, PRORP, PROZ, PRR5L, PRSS1, PRSS12, PRSS16, PRSS3, PRTFDC1, PSD3, PSIP1, PSMA6, PSMA8, PSMB2, PSME3IP1, PSME4, PTBP2, PTDSS1, PTDSS2, PTEN, PTER, PTGDR, PTGER2, PTGER4, PTGR3, PTGS2, PTK2, PTK7, PTP4A3, PTPN12, PTPRB, PTPRC, PTPRD, PTPRE, PTPRG, PTPRM, PTPRN2, PTPRR, PTPRT, PXDC1, PXDN, PXYLP1, PYGL, PYGM, QTGAL, R3HDM1, RAB10, RAB11A, RAB14, RAB17, RAB1A, RAB28, RAB30, RAB31, RAB33B, RAB8B, RAF1, RAI14, RALB, RALGPS1, RALY, RAP1B, RAP1GDS1, RAP2A, RAPGEF2, RASA3, RASAL3, RASEF, RASGEF1B, RASSF2, RASSF5, RBFOX2, RBM20, RBM38, RCBTB2, RCOR3, RD3, RDH11, REEP2, RELL1, RESF1, RET, RETREG1, RFC3, RFT1, RFX3, RGL1, RGMA, RGP1, RGS10, RGS13, RGS17, RGS18, RGS3, RGS6, RGS9, RHBDD2, RHEB, RHOC, RIGI, RIN3, RIOX2, RIPOR1, RIPOR2, RLBP1, RMC1, RNASE12, RNF111, RNF125, RNF19A, RNF220, RNF44, RNF7, RNLS, ROBO1, RP1, RPE, RPL15, RPS15A, RPS29, RPSA2, RSPH1, RSPH14, RSPH4A, RSPO2, RTF2, RUFY2, RUNX1, RXRA, S100Z, S1PR4, SACK1A, SACK1C, SACK1D, SACK1F, SACK1G, SACM1L, SAMD13, SAMD4A, SAMD5, SAP18, SAXO6, SCAF8, SCAMP2, SCARB1, SCD, SCD5, SCG2, SCGB1A1, SCHIP1, SCN4A, SCT, SCYL3, SDE2, SDHA, SEC61B, SECISBP2, SEL1L, SEL1L3, SEMA3G, SEMA4D, SENP2, SENP7, SERPINB1, SERPINB6, SERPINE1, SERPINE2, SERTAD2, SESN1, SESN3, SETBP1, SETMAR, SFMBT2, SFTPB, SGMS1, SH2B2, SH3BP5, SH3RF1, SH3TC1, SHANK3, SHB, SHISA2, SIK3, SIL1, SIRAL2, SLAMF1, SLC12A6, SLC15A4, SLC16A13, SLC16A14, SLC16A7, SLC1A3, SLC22A23, SLC24A2, SLC25A24, SLC25A42, SLC26A9, SLC27A2, SLC28A3, SLC29A4, SLC2A14, SLC30A1, SLC35B4, SLC35E1, SLC35E2B, SLC35F3, SLC35F6, SLC35G2, SLC36A3, SLC37A1, SLC37A3, SLC38A11, SLC39A10, SLC43A2, SLC44A1, SLC45A2, SLC45A4, SLC47A2, SLC4A3, SLC52A3, SLC6A12, SLC6A20, SLC6A6, SLC6A7, SLC75A1, SLC7A10, SLC8A1, SLC9A4, SLITRK1, SLITRK6, SLK, SLPI, SMAD3, SMAGP, SMARCA2, SMARCD3, SMCO1, SMCO2, SMKR1, SMU1, SMYD2, SMYD3, SNAI2, SND1, SNRPN, SNTB1, SNURF, SNX16, SNX29, SOAT1, SOAT2, SOCS2, SOD1, SORBS1, SORBS3, SOX5, SP110, SPAG1, SPAG6, SPARCL1, SPATA13, SPATA2, SPATA31F1, SPATS2L, SPECC1L, SPEF2, SPINK2, SPINT2, SPON1, SPP1, SPRED1, SPRED2, SPRY1, SPSB4, SPTB, SPTBN1, SREBF1, SREBF2, SRPK2, SRSF7, SSBP2, SSTR3, SSTR4, SSUH2, ST18, ST3GAL1, ST3GAL6, ST6GALNAC3, ST6GALNAC4, ST8SIA6, STAM, STAM2, STAP1, STARD9, STAU2, STBD1, STIM2, STING1, STK10, STK17B, STK24, STK38L, STK39, STOM, STRA6, STRA8, STRBP, STRN, STT3B, STX2, STYK1, SUCLG1, SUGCT, SUMF1, SUSD1, SVOPL, SWT1, SYNC, SYNCRIP, SYNDIG1, SYNE2, SYNE3, SYNJ2, SYNPO, SYPL1, SYT2, SYTL2, TACC1, TADA1, TAFA2, TAGLN2, TANC1, TANK, TARS1, TBC1D10A, TBC1D22A, TBC1D31, TBC1D4, TBC1D7, TBCC, TBCE, TBL2, TBPL2, TBX18, TC2N, TCF7L2, TDRD12, TEC, TEK, TESPA1, TET1, TEX22, TEX26, TEX30, TFAP2E, TFCP2L1, TFDP2, TFF3, TFIP11, TFPI, TGFB1, TGM2, TGM5, THEMIS, THNSL1, THRAP3, THUMPD3, TIAM1, TIFAB, TIMMDC1, TIMP3, TIMP4, TIPARP, TIPIN, TLE4, TLR4, TLR9, TM4SF18, TM7SF3, TMC3, TMC6, TMCO5A, TMED5, TMEFF1, TMEFF2, TMEM131L, TMEM132B, TMEM135, TMEM144, TMEM176B, TMEM178B, TMEM18, TMEM200A, TMEM216, TMEM225, TMEM225B, TMEM273, TMEM33, TMEM38B, TMEM63A, TMOD3, TMPRSS15, TMTC4, TNFRSF11A, TNFRSF8, TNFSF18, TNFSF8, TNIP2, TNKS, TNS3, TOMM40, TOR1AIP1, TOR1AIP2, TOX, TOX2, TP53BP2, TP53INP1, TPD52, TPM4, TPO, TRABD2A, TRAF6, TRAFD1, TRAM1L1, TRAM2, TRAPPC10, TRAPPC6A, TRAPPC9, TRAT1, TRIB1, TRIB2, TRIM28, TRIM33, TRIM47, TRIM67, TRIM71, TRIM8, TRIOBP, TRMU, TRPS1, TSEN15, TSHZ1, TSHZ3, TSPAN13, TSPAN2, TSPAN33, TSPAN5, TSSK3, TTC34, TTC36, TTC39B, TTC5, TTF1, TTLL12, TTN, TTR, TUBB1, TWSG1, TYRP1, TYW1, TYW1B, TZMP1, UBAC2, UBAP2, UBASH3B, UBE2D4, UBE2K, UBE2QL1, UBE2R2, UBE2S, UBE2W, UBP1, UBR4, UBTFL1, UCK1, UFM1, ULBP3, UMAD1, UMODL1, UPF2, UPP2, URI1, USP25, USP32, USP35, USP43, UTP25, VANGL1, VAV3, VCAM1, VCL, VEGFA, VGLL4, VIPR2, VIT, VOPP1, VPS26C, VPS37B, VWA2, VWA3B, WBP1L, WDFY1, WDR35, WDR5, WDR53, WDR70, WDR86, WHRN, WNK1, WNT5B, WRNIP1, WT1, XKR3, XPA, XPNPEP1, XPO4, XYLT1, YAE1, YKT6, YTHDC1, YWHAQ, YWHAZ, ZBED11, ZBTB18, ZBTB37, ZBTB8A, ZC3H12C, ZC3H4, ZDHHC2, ZEB1, ZFAND5, ZFAT, ZFHX3, ZFP30, ZFP36L1, ZFP36L2, ZFP64, ZFP82, ZFPM2, ZFR, ZHX2, ZMYM1, ZMYM2, ZMYM5, ZNF165, ZNF213, ZNF219, ZNF266, ZNF267, ZNF280D, ZNF292, ZNF334, ZNF33A, ZNF354C, ZNF398, ZNF485, ZNF487, ZNF496, ZNF516, ZNF518B, ZNF536, ZNF540, ZNF579, ZNF626, ZNF644, ZNF667, ZNF678, ZNF681, ZNF709, ZNF718, ZNF726, ZNF732, ZNF750, ZNF775, ZNF777, ZNF778, ZNF787, ZNF792, ZNF793, ZNF813, ZNF827, ZNF831, ZNF835, ZNF850, ZNF862, ZNF875, ZNRF2, ZP3, ZSCAN1, ZSCAN5A
